Source: Rummagene, which extracts columns of genes from supplementary tables. Genes are given as human symbols even where the study used another organism, and not in the table's order.

Genes (10): COL11A1, COL14A1, COL1A1, COL4A2, HAS1, ITGA3, ITGA8, MMP10, MMP12, MMP13
Column: 1471-2121-11-10.nxml--gene_symbol
Caption: 30 minutes with matched non-strained controls. Among these changes, significant up-regulation was denoted for **2**  Strain-induced pathway-specific quantitative mRNA-expression changes in PDL cellsCCNA1CCNB1CDKN2ACDKN2CEGR1FOSMAP2K6MAP4K1MAPK6MAPK8IP2

Genes (11): BMP1, BMP2, BMP4, BMP5, BMP6, BMP7, CSF1, CSF2, CSF3, CXCL1, EREG
Column: 1471-2121-11-10.nxml--gene_symbol_1

Genes (10): FGF11, FGF14, FGF17, FGF2, FGF22, FGF23, FGF6, FGF7, FGF9, GDF10
Column: 1471-2121-11-10.nxml--gene_symbol_2

Genes (13): GDNF, IGF1, IL11, IL12B, IL18, IL1A, IL1B, IL2, MSTN, SPP1, TGFB1, VEGFA, VEGFC
Column: 1471-2121-11-10.nxml--gene_symbol_3

Genes (10): CCNA1, CCNB1, CDKN2A, CDKN2C, EGR1, FOS, MAP2K6, MAP4K1, MAPK6, MAPK8IP2
Column: 1471-2121-11-10.nxml--gene_symbol_4

Paper: PMC2824740
